Paper: PMC13793306
Gene lists read by software from the paper's tables and supplementary files (Rummagene). Names were converted to human gene symbols, whatever the organism studied; row order is not kept.

Column: 134_2026_8612_MOESM1_ESM.docx-0-Target
Genes (8): CCR7, CD14, CD19, CD4, CD8A, FCGR3B, NCAM1, PTPRC

Column: 134_2026_8612_MOESM1_ESM.docx-4-Gene
Genes (25): A2M, AMBP, APOA2, APOA4, APOC3, APOD, APOH, APOM, AZGP1, B2M, CFB, CFD, CST3, EFEMP1, FCN3, GSN, IGFBP2, KLKB1, LGALS3BP, LYZ, PTGDS, RBP4, SERPINA1, SERPINA10, TGFBI
